Paper: PMC8299334
Source: Rummagene, which extracts columns of genes from supplementary tables. Genes are given as human symbols even where the study used another organism, and not in the table's order.

Column: Table_1.xlsx-Table_4-DEG_CLUSTER_A_AND_B
Caption: December 10, 2020. The tracking IDs of all the GC patients are listed in **Supplementary Table 1**  Click here for additional data file
Genes (57): AIM2, CCL5, CD2, CD27, CD38, CD3D, CD52, CD74, CD79A, CD8A, CD96, CDH17, CDX1, CEACAM5, CEACAM6, CLDN3, CXCL10, CXCL11, CXCL13, CXCL9, CXCR6, EOMES, FAM3B, GBP1, GBP4, GBP5, GUCY2C, GZMA, GZMB, GZMH, GZMK, HLA-DOA, HLA-DPA1, HMGCS2, IFNG, IL2RB, LAG3, MEP1A, MIA, MMP3, MMP9, NKG7, PI3, PPP1R1B, PRF1, REG1A, REG1B, REG3A, REG4, SAMD9L, SCNN1A, SLAMF6, SPINK4, SPP1, TFF3, TM4SF20, ZNF683

Column: Table_1.xlsx-Table_4-DEG_CLUSTER_A_AND_C
Caption: December 10, 2020. The tracking IDs of all the GC patients are listed in **Supplementary Table 1**  Click here for additional data file
Genes (89): ABCA8, ACTG2, ADH1B, ADH1C, AKR1B10, ANXA10, APOD, BATF2, BCAS1, C6orf58, C7, CAPN9, CCL5, CD8A, CHGA, CMBL, CNN1, CPA3, CXCL10, CXCL11, CXCL14, CXCL9, DES, FAM3B, FAM3D, FCER1A, FHL1, GBP1, GBP4, GBP5, GKN1, GKN2, GNLY, GREM2, GSTA1, GZMA, GZMB, GZMH, HMGCS2, HSPB6, IFNG, IL33, ITLN1, LAG3, LIPF, LMOD1, MAMDC2, MFAP4, MGP, MMP12, MUC5AC, MUC6, MYH11, NKG7, OGN, PDK4, PGC, PGM5, PODN, PPP1R3C, PRF1, PSCA, RBPMS2, REG1A, REG3A, REG4, RGMA, SCGB2A1, SCNN1A, SCRG1, SFRP1, SPARCL1, SPINK4, SPON1, SRPX, SST, STAT1, SYNPO2, TAP1, TCEA3, TFF1, TFF2, TFF3, THBS4, TM4SF20, TM4SF4, VSIG1, VSIG2, ZNF683

Column: Table_1.xlsx-Table_4-DEG_CLUSTER_B_AND_C
Caption: December 10, 2020. The tracking IDs of all the GC patients are listed in **Supplementary Table 1**  Click here for additional data file
Genes (73): ABCA8, ABI3BP, ACTG2, ADH1A, ADH1B, ADH1C, AKR1B10, ANXA10, AQP9, C6orf58, C7, CA2, CCL19, CCL20, CD79A, CHGA, CLDN18, CLDN3, CNN1, COL11A1, COL7A1, CPA3, CR2, CTSE, CXCL1, CXCL17, CXCL5, CYP2C18, DES, FCER1A, FCRLA, FHL1, GABRP, GHRL, GKN1, GKN2, GREM2, HSPB6, KCNE2, KLK6, LIPF, LTF, MAL, MAMDC2, MFAP4, MMP12, MMP3, MMP9, MSMB, MUC5AC, MYH11, OGN, PDK4, PGC, PGM5, PI16, PIGR, PSCA, PTGDS, REG1B, S100A9, SCRG1, SFRP1, SPP1, SST, SYNPO2, TFF2, THBS4, TPSAB1, TRIB3, VPREB3, VSIG1, VSIG2
